Paper: PMC8408166 (part 2 of 4)
Source: Rummagene, which extracts columns of genes from supplementary tables. Genes are given as human symbols even where the study used another organism, and not in the table's order.

Column: 41418_2021_786_MOESM2_ESM.xlsx-MTA1-Unnamed_1
Caption: the DNA was amplified, labeled, and then sequenced (GEO accession number: GSE130194). Using a HiSeq**2**  Supplementary File 2
Genes (2419): A4GALT AADACL2 AADACL3 AANAT AARSD1 AASS AATF ABCA2 ABCA5 ABCB10 ABCB9 ABCC10 ABCC3 ABCC5 ABCD2 ABCD3 ABCF1 ABCG1 ABHD16B ABHD3 ABHD8 ABI2 ABI3BP ABITRAM ABL1 ABR ACACA ACACB ACAD10 ACAD11 ACAT1 ACKR2 ACKR4 ACKR5 ACOD1 ACSBG1 ACSBG2 ACSF3 ACSM1 ACTA1 ACTG1 ACTR1A ADAM12 ADAM22 ADAMTS10 ADAMTS13 ADAMTS20 ADAMTS6 ADAMTSL1 ADAMTSL4 ADARB2 ADCY8 ADD2 ADGRA3 ADGRB1 ADGRD1 ADGRG1 ADGRL1 ADK ADO ADORA1 ADORA3 ADPGK ADSL ADSS1 ADTRP AFAP1L2 AGA AGAP2 AGBL2 AGL AGPAT2 AIF1L AIFM2 AIM2 AK5 AKAP13 AKAP6 AKAP8 AKIRIN1 AKNAD1 AKR1B10 ALCAM ALDH1A1 ALDH1A2 ALDH1L1 ALDH1L2 ALDH2 ALG9 ALK ALKAL1 ALKBH2 ALKBH3 ALOX15 AMBP AMBRA1 AMMECR1 AMN1 ANAPC1 ANAPC7 ANGPT1 ANK3 ANKFN1 ANKFY1 ANKIB1 ANKLE2 ANKRD1 ANKRD13A ANKRD18A ANKRD26 ANKRD28 ANKRD29 ANKRD34A ANKRD36 ANKRD7 ANKS1A ANLN ANO10 ANO2 ANO6 ANP32A ANTXR1 ANXA4 ANXA6 AOAH AOPEP AP1AR AP1S2 AP3D1 AP3S1 APBA2 APOBEC3A APOH APPL2 APRT ARAP1 ARB2A ARF3 ARFGEF1 ARFRP1 ARHGAP12 ARHGAP23 ARHGAP26 ARHGAP28 ARHGAP39 ARHGAP42 ARHGAP9 ARHGDIB ARHGEF19 ARHGEF28 ARHGEF33 ARID1A ARID3B ARL16 ARL2 ARL8A ARMH1 ARSA ARSF ARSI ARX ASAP1 ASB8 ASCL3 ASH1L ASPN ASZ1 ATAD1 ATAT1 ATF2 ATG4D ATG7 ATL1 ATM ATN1 ATOSA ATP11B ATP13A1 ATP13A3 ATP13A4 ATP1A1 ATP2A2 ATP2C1 ATP2C2 ATP5MF ATP5PF ATP6V0A1 ATP6V0A2 ATP6V0A4 ATP6V0D2 ATP6V1E2 ATP8B3 ATPAF1 ATRX ATXN10 ATXN2 ATXN7 ATXN7L1 ATXN7L2 AXL B3GNT5 B4GALNT4 B4GALT3 B4GALT6 B9D1 BAHD1 BAIAP2 BAIAP2L1 BAIAP3 BANK1 BANP BAP1 BARD1 BAZ2A BBC3 BBX BCAM BCAN BCAR1 BCAS1 BCKDHB BCL11A BCL2L13 BCL7A BCLAF3 BCO1 BCOR BDH1 BDNF BEGAIN BEST3 BFSP2 BHLHE41 BHMT2 BICDL1 BIN1 BIN3 BLM BLMH BMP8A BMPR1B BNIP5 BOLA2B BORCS8 BPIFB4 BPNT1 BRAF BRCA1 BRD1 BRD10 BRD4 BRF1 BRICD5 BRME1 BRWD1 BST1 BTBD16 BTBD8 BTNL3 BTNL9 C10orf90 C11orf68 C11orf86 C12orf76 C19orf25 C19orf33 C1D C1QL1 C1QTNF4 C1orf198 C1orf226 C1orf53 C1orf74 C2CD4C C2CD5 C3 C4B C5 C5orf58 C6orf52 C7 C9orf57 CA1 CA12 CAAP1 CABS1 CACHD1 CACNA1C CACNA2D2 CACNA2D4 CACNG7 CACUL1 CAD CALB1 CALCOCO1 CALM3 CALR3 CAMK2G CAPG CAPN12 CAPN3 CAPNS1 CAPZA1 CAPZA2 CARHSP1 CARM1 CARMIL1 CASKIN1 CASP14 CASQ2 CAST CATSPERQ CATSPERT CBFA2T2 CBFA2T3 CBLC CBLL1 CBX5 CBX8 CC2D1B CCAR1 CCDC12 CCDC124 CCDC144A CCDC146 CCDC148 CCDC150 CCDC171 CCDC180 CCDC186 CCDC200 CCDC30 CCDC33 CCDC34 CCDC51 CCDC59 CCDC69 CCDC73 CCDC82 CCDC86 CCDC88A CCDC88B CCDC91 CCIN CCKBR CCL2 CCL28 CCM2 CCNE2 CCNT1 CCNY CCT2 CD163 CD163L1 CD244 CD248 CD276 CD2AP CD300LF CD36 CD46 CD47 CD6 CD96 CDC40 CDH1 CDH15 CDH9 CDHR3 CDIP1 CDK10 CDK5RAP2 CDKL1 CDKN1C CDKN2AIP CDO1 CDON CDR2 CDR2L CDRT4 CEACAM5 CELA2B CELF3 CEMIP2 CEP135 CEP152 CEP170 CEP41 CEP72 CEP95 CERCAM CERK CFAP276 CFAP36 CFAP70 CFAP92 CFH CFHR1 CGB7 CHAF1B CHCHD2 CHCT1 CHFR CHIC2 CHMP3 CHMP6 CHRDL2 CHRM3 CHRNA2 CHRNA3 CHST11 CHST8 CHUK CIART CILP2 CIMAP1C CIMIP2A CIMIP6 CIT CKAP4 CKB CLCN1 CLDN14 CLDN23 CLEC10A CLEC18B CLEC4C CLIC2 CLIP1 CLIP2 CLIP4 CLK4 CLMB CLN3 CLPS CLPX CLRN3 CLTC CLVS1 CMAS CMIP CMTM4 CNBD1 CNGB1 CNIH3 CNOT9 CNR2 CNRIP1 CNTN5 CNTN6 COG4 COG5 COL11A1 COL16A1 COL18A1 COL1A1 COL20A1 COL27A1 COL28A1 COL4A2 COL5A1 COL8A2 COL9A3 COLGALT1 COLGALT2 COP1 COPS3 COQ4 COQ5 CORIN CORO1C CORO7 COX11 COX16 COX18 COX6C CPA5 CPB1 CPD CPLANE1 CPNE2 CPNE4 CPOX CPSF7 CR2 CRB1 CRB2 CREB3L2 CREM CRHR1 CRIM1 CRISP2 CROCC CRX CRYAB CRYBA1 CRYZL1 CSF2RA CSF3 CSHL1 CSMD3 CSNK1A1 CSTB CSTF3 CTC1 CTDNEP1 CTDSPL CTDSPL2 CTNNA1 CTNNA2 CTNND2 CTSE CTSS CTTNBP2 CUEDC1 CUX1 CWF19L1 CXCR4 CXXC5 CYB5D1 CYCS CYP19A1 CYP1A1 CYP2A6 CYP2B6 CYP2C8 CYP2J2 CYP39A1 CYP3A7 CYP4B1 CYREN CYSLTR2 CYSRT1 CYTH1 DAB1 DAO DAPK1 DAPK3 DARS1 DAZAP1 DBNDD1 DCAF5 DCBLD2 DCHS1 DCN DCTD DCTN1 DCTN3 DCUN1D1 DDAH1 DDR2 DDX23 DDX31 DDX51 DDX60 DDX60L DECR1 DENND2A DENND2B DENND3 DENND5A DEPDC5 DERL1 DES DESI2 DGAT1 DGAT2 DGKH DHRS7B DHRSX DHX30 DHX33 DHX40 DHX57 DIO2 DIP2C DKK3 DLAT DLEC1 DLG2 DLG4 DLGAP2 DLGAP4 DMXL1 DNAAF10 DNAH14 DNAH17 DNAH3 DNAJB11 DNAJB2 DNAJC11 DNAJC17 DNAJC5B DNHD1 DNM1L DNM2 DNM3 DNMT1 DOCK2 DOCK6 DOCK7 DOCK9 DOP1B DPEP1 DPF2 DPH6 DPM1 DPM2 DPP9 DPY30 DPYS DPYSL2 DRC4 DSCAM DTWD2 DTYMK DUS1L DUS2 DUX4 DYNC2I1 DYNLT2B DYRK1A DYRK4 DYSF EAPP EBF1 EBLN1 ECE2 ECHDC3 ECHS1 ECPAS EDF1 EDRF1 EED EEF1A1 EEF1AKMT2 EEF1D EEF2K EFCAB6 EFTUD2 EGFL7 EGFL8 EGFLAM EHBP1L1 EIF2AK3 EIF2D EIF2S2 EIF3B EIF3C EIF3H EIF3L EIF4B EIF4EBP2 EIF4G3 EIPR1 ELANE ELAVL3 ELF5 ELMO1 ELMO3 ELOVL1 ELP1 ELSPBP1 EMB EMC3 EMID1 EML3 EML4 ENAH ENDOU ENPP2 ENTPD6 EPAS1 EPCAM EPCIP EPG5 EPHA2 EPHA6 EPHX3 EPN2 EPN3 EPRS1 EPS8 EPYC ERCC6L2 EREG ERGIC1 ERI3 ERICH3 ERO1A ESR1 ESRRG ESYT2 ETF1 ETFA ETS2 ETV4 EVI5L EVL EWSR1 EXOC4 EXOC6 EXOSC10 EXOSC7 EXOSC9 EXTL1 EYS F2 F2RL1 F2RL3 F5 FABP6 FAM107B FAM110B FAM120B FAM135A FAM135B FAM151B FAM161A FAM171A1 FAM184A FAM193B FAM204A FAM217A FAM222A FAM222B FAM227B FAM25C FAM50B FANCA FANCC FAP FAR2 FARP1 FARP2 FARS2 FAT4 FBH1 FBN1 FBN2 FBXL20 FBXL7 FBXO11 FBXO21 FBXO34 FBXO48 FBXW7 FBXW8 FCHO2 FEM1B FERMT2 FES FGF1 FGFR4 FGGY FGL1 FHAD1 FICD FIS1 FKBP15 FKBP5 FLNB FLOT1 FLYWCH1 FMN2 FNBP1 FOLH1 FOSB FOXA1 FOXD1 FOXD3 FOXD4L1 FOXD4L6 FOXJ2 FOXK2 FOXN1 FOXRED2 FRG1 FRS3 FSHR FSIP2 FTSJ3 FUBP3 FUT3 FXR1 FYB1 FYCO1 FYTTD1 FZD2 FZD7 G3BP2 GAGE12H GALNT10 GAMT GAPVD1 GARNL3 GARRE1 GAS2L3 GAS6 GATAD2B GATC GBA2 GBP5 GCC2 GCLM GCNT2 GCSAM GCSH GDAP1 GDF15 GDF3 GEMIN5 GEMIN8 GFI1 GFM1 GGN GGNBP2 GHR GINS2 GIPR GK GK5 GLDC GLI3 GLOD4 GLS GLYATL2 GLYR1 GM2A GMDS GMEB2 GNAO1 GNB2 GNB3 GNG2 GNL1 GNL2 GNS GOLGA1 GOLGA2 GOLGA6A GOLGA6L1 GOLGA8A GOLGA8F GOLM2 GOLT1B GON4L GPAM GPATCH2L GPATCH8 GPHRA GPI GPLD1 GPR107 GPR137 GPR143 GPR179 GPR20 GPR52 GPR61 GPR75-ASB3 GPX6 GRAMD1C GRAMD2A GRAMD4 GRAP2 GRB10 GRID1 GRID2IP GRIN2A GRM4 GSAP GSDMB GSE1 GSN GSPT1 GSTK1 GSTT2B GSTT4 GTF2IRD1 GTF2IRD2 GTF2IRD2B GTF3C3 GTPBP4 GYG2 GZMB H1-0 H1-10 H1-8 H2BC17 H3-4 HACD3 HADH HAL HAP1 HAPLN2 HAUS5 HBA1 HDAC11 HDAC5 HDAC6 HDHD3 HDHD5 HDLBP HEATR5B HEATR6 HECTD1 HECTD3 HECTD4 HELB HELLS HELT HERC1 HERC3 HEXD HEY1 HHAT HIBCH HINFP HIP1R HIVEP3 HJV HLA-C HLA-DPA1 HMCN1 HMCN2 HMGA1 HMGXB3 HNRNPH1 HOXA13 HOXA2 HOXA3 HOXB3 HOXC5 HP1BP3 HPS4 HPSE2 HRC HROB HSD17B12 HSD17B4 HSD17B6 HSPA9 HSPB2 HSPB3 HTR2A HTRA1 HYAL4 HYCC1 HYCC2 HYDIN IBSP IBTK IDI1 IFFO1 IFI44 IFIT1 IFT38 IFT52 IGF2BP2 IGF2BP3 IGFBP7 IGSF9 IKBKE IL17REL IL1R1 IL23R IL2RG IL36G IL4R ILDR1 ILF2 IMP3 IMPA2 IMPACT INAFM2 INAVA INHBE INPP5B INPP5D INTS1 INTS2 INTS3 INTS5 INTU IP6K2 IPO13 IPO5 IPO8 IREB2 IRX4 ISG20 ITCH ITFG2 ITGA2B ITGAD ITGB5 ITGB7 ITPKA ITPR2 ITPRID1 ITSN1 IWS1 JAK1 JAKMIP2 JAZF1 JCAD KANK2 KASH5 KAT6A KAT7 KATNBL1 KATNIP KCNA6 KCNB1 KCNG1 KCNH2 KCNIP4 KCNJ12 KCNMB3 KCNN3 KCTD1 KCTD6 KDELR3 KDM1A KDM1B KDM2B KDM4C KDM5A KDM5B KDM7A KIAA0319L KIAA1217 KIAA1671 KIAA2013 KIF18B KIF1B KIF21A KIFAP3 KIRREL1 KLF12 KLHL11 KLHL27 KLHL36 KLK15 KLRD1 KMT2C KMT2E KNTC1 KPNA3 KRCC1 KREMEN1 KRI1 KRT15 KRT28 KRT4 KRT6B KRT71 KRT76 KRT8 KRTAP24-1 KSR2 KTN1 KXD1 L1CAM L3MBTL1 LAMA1 LAMA3 LAMA5 LAMC1 LANCL2 LATS1 LBX2 LCE1E LCE2B LCP1 LEMD1 LEMD2 LEMD3 LEPR LGALS3 LGALS7B LGALS9 LGALS9B LGALS9C LGR4 LHFPL2 LHX2 LHX4 LHX8 LIG1 LIG3 LIMS1 LIMS3 LIN9 LITAF LMAN2 LMAN2L LMBR1 LMF1 LMO1 LMO4 LMO7 LPAR6 LPCAT1 LPCAT3 LPP LRBA LRP2BP LRP4 LRRC23 LRRC24 LRRC28 LRRC36 LRRC43 LRRC49 LRRC69 LRRC7 LRRC8B LRRK1 LSG1 LTA LTBP3 LTBP4 LYPD2 LYSMD2 LZTS3 MACF1 MACROH2A1 MAD1L1 MADCAM1 MAF1 MAFB MAFF MAL2 MAMLD1 MAMSTR MAN2A1 MAP1S MAP2K2 MAP2K5 MAP3K1 MAP3K13 MAP3K4 MAP4 MAPDA MAPK1IP1L MAPK9 MAPKAP1 MAPKAPK5 MASP1 MAST2 MAST3 MAST4 MATCAP1 MATN2 MAU2 MAZ MBD3L2 MBIP MBOAT1 MBTPS1 MC1R MCCC2 MCEE MCF2L2 MCM10 MCM3AP MCM4 MCM7 MCRIP2 MCRS1 MCU MDGA1 MEAF6 MED15 MED20 MEF2C MEF2D MEGF10 MEGF6 MEGF8 MEGF9 MEI1 MEIOC MEIS1 MEIS3 MELTF MEOX1 METAP1D METTL16 METTL21A MFF MFNG MGAM MGAT4C MGRN1 MIA3 MICU1 MIDEAS MIDN MINPP1 MIX23 MKLN1 MKNK1 MKNK2 MLEC MLKL MLXIPL MME MMP15 MNDA MOB1A MOGAT2 MOGS MON1B MORF4L1 MOS MOV10 MOV10L1 MPHOSPH9 MPND MPP1 MPRIP MPZ MRAS MROH6 MRPL17 MRPL19 MRPL20 MRPL24 MRPL4 MRPL9 MRPS17 MRTO4 MS4A3 MS4A8 MSH2 MSL2 MSR1 MT4 MTA3 MTCH1 MTF2 MTHFD2 MTIF3 MTMR14 MTMR3 MTO1 MTRF1 MTSS1 MTUS1 MUC13 MUC16 MUC3A MUC4 MUC6 MUCL1 MUS81 MYBL2 MYBPC2 MYCBP2 MYDGF MYH2 MYH8 MYH9 MYL2 MYL6B MYLK3 MYO18A MYO1B MYO1E MYO1H MYO3A MYO7A MYO7B MYOZ3 NAALADL2 NACA NAMPT NANOG NANOGNB NANOS3 NAP1L1 NAPEPLD NAT1 NATD1 NBEAL2 NBPF11 NBPF12 NBR1 NCF1 NCF2 NCK1 NCMAP NCOA2 NCOR1 NDEL1 NDRG1 NDRG4 NDST1 NDUFA7 NDUFAF7 NDUFB1 NDUFB10 NDUFB2 NDUFB4 NEBL NECAB1 NECAB2 NEK11 NELFE NEMP1 NEO1 NEURL1 NEXN NFAT5 NFATC3 NFE2 NFIC NFKBID NFS1 NFYC NHP2 NHS NIBAN1 NIFK NINJ2 NIPAL1 NIPSNAP3A NKAIN4 NLN NLRC5 NMD3 NMT1 NOC3L NOL6 NOL8 NOMO2 NOP10 NOP58 NOTCH2 NOTCH4 NOX4 NOXA1 NPEPL1 NPIPA1 NPIPA3 NPIPB3 NPIPB4 NPIPB5 NPLOC4 NPNT NPRL3 NPTX1 NR2C2 NR2F6 NR3C1 NR3C2 NR4A1 NRCAM NREP NRG2 NRIP3 NRXN3 NT5C NT5C3A NT5DC1 NT5DC3 NTSR1 NUCB2 NUDC NUDCD3 NUP133 NUP160 NUP205 NUP37 NUP85 NUP98 NUPR2 NUTM2G NVL NXF1 NXNL2 NYX OBP2B OBSCN OCLN ODR4 OGFOD3 OLA1 OLAH OLFM2 OLFML2A OPA1 OPA3 OR10V1 OR11A1 OR12D2 OR1K1 OR1L3 OR2A2 OR2AT4 OR2B2 OR4A47 OR4F29 OR4M2 OR51A2 OR51I2 OR52A1 OR5C1 OR5F1 OR6C2 OR8G1 OR8G5 ORAI2 ORC1 OSBP2 OSBPL9 OSCP1 OSTN OTX1 P3H2 P4HA2 PACS1 PAG1 PAK1 PAK6 PALLD PALM2AKAP2 PAM PANK2 PAPOLA PARG PARL PARN PARP14 PARP15 PARP2 PARP4 PARP9 PATJ PATZ1 PAXIP1 PBX1 PCDHB8 PCDHGA6 PCDHGA7 PCID2 PCIF1 PCNX2 PCSK1 PCSK4 PCSK9 PCYOX1 PCYT1B PDCD11 PDCD2 PDCD6IP PDCD7 PDE4C PDE6G PDE9A PDGFRB PDHA1 PDIK1L PDLIM1 PDLIM3 PDPK1 PDSS1 PDZRN4 PECR PELI3 PENK PER1 PER3 PERP PEX11G PEX6 PFDN1 PFKFB3 PFKP PFN3 PGAP4 PGC PGK1 PGLYRP2 PGM5 PHACTR1 PHF14 PHF7 PHGDH PHKA2 PHPT1 PHYHD1 PHYHIP PHYKPL PI4KB PIERCE1 PIEZO1 PIGH PIGR PIK3R4 PILRB PIP PIP4K2B PIP5K1A PIR PITPNM2 PITRM1 PKD1L1 PKNOX1 PKP3 PLA2G2D PLA2G4C PLA2G4E PLA2G6 PLAAT3 PLB1 PLBD1 PLCG2 PLCH1 PLCZ1 PLEKHA4 PLEKHG5 PLEKHH2 PLEKHM1 PLEKHM3 PLEKHS1 PLIN2 PLK5 PLS3 PLSCR4 PLVAP PLXDC1 PLXNB2 PNPLA5 POC1B PODNL1 PODXL2 POFUT1 POLA1 POLA2 POLDIP2 POLDIP3 POLK POLR2B POLR2F POLR2J POLR2J3 POLR3A POLR3B POLR3G POLRMT POM121C POM121L2 POMT1 POMT2 POMZP3 POPDC1 POPDC3 POR POT1 POTEB2 POU2F1 PPARG PPCDC PPFIBP1 PPIAL4A PPIAL4C PPIAL4D PPIH PPIL2 PPIL4 PPIL6 PPIP5K1 PPP1CC PPP1R13L PPP1R14B PPP1R3A PPP1R9A PPP2CB PPP2R2A PPP2R3C PPP3CC PPP5C PPP6R3 PRB4 PRDM12 PRDM14 PRDM7 PRELID3B PRKACA PRKACB PRKACG PRKCA PRKCE PRKCI PRKCQ PRKRIP1 PRLR PRODH PRPS1 PRR20B PRR20C PRR20D PRR20E PRR23E PRR5L PRRC2B PRRG1 PRRX1 PRSS16 PRSS21 PRSS3 PRSS57 PSD PSD4 PSENEN PSG11 PSMB7 PSMD10 PSMD2 PSME4 PSMG4 PSTPIP1 PTCD3 PTGES2 PTGFRN PTGR1 PTK2 PTK7 PTP4A3 PTPN11 PTPN20 PTPRD PTPRF PTPRJ PTPRO PTPRQ PTPRR PTS PWP2 PWWP2B PXDNL QPRT QRICH1 QTRT1 R3HDM2 RAB11FIP2 RAB21 RAB26 RAB31 RAB34 RAB4B RAB6A RAB8B RABEP2 RABGAP1 RABGAP1L RABL6 RAD17 RAD54B RALY RALYL RANBP17 RANGAP1 RANGRF RAP1GAP2 RAPGEF1 RAPGEF3 RAPGEF4 RAPGEF6 RARS1 RASSF2 RAVER2 RB1CC1 RBBP6 RBBP8 RBFOX3 RBIS RBM19 RBM22 RBM26 RBM4 RBM42 RBM47 RBM4B RBPJ RC3H2 RCBTB1 RCHY1 RCN1 RCN2 RDH11 RDH13 RELCH REPS1 RERE RFC1 RFC2 RFC4 RFX2 RFX7 RGPD1 RGPD6 RGPD8 RGS14 RGS18 RGS2 RGS22 RGS3 RGSL1 RHBDF1 RHCG RHOBTB1 RHOBTB3 RHOG RHOT2 RHPN2 RIC8B RIF1 RIGI RIMS2 RINL RIPOR2 RMDN1 RMDN2 RNASEH2C RND1 RNF10 RNF111 RNF126 RNF166 RNF170 RNF215 RNF217 RNF34 RNFT2 RNPC3 ROR1 RORC RPAP2 RPH3A RPL11 RPL14 RPL22L1 RPL24 RPL3 RPL30 RPL31 RPL35 RPL3L RPRD1B RPS15A RPS19 RPS2 RPS6KB1 RPS6KC1 RPS6KL1 RPS8 RRM1 RRM2B RRP1 RRP7A RSRP1 RSU1 RTN4RL1 RUBCN RUFY2 RUNDC3B RUNX1T1 RUVBL1 RWDD3 RYK S100A2 S1PR4 SACK1H SAGE1 SAMD12 SAMD4A SAMD5 SAMM50 SANBR SAP30 SART1 SATB1 SBDS SBNO2 SCAND3 SCAPER SCARB1 SCFD1 SCGB3A1 SCMH1 SCML4 SCN4A SCN8A SCNM1 SCO2 SCRN1 SCRN3 SCUBE3 SDHA SEC14L1 SEC31A SEC31B SEC61A1 SEC61A2 SECISBP2 SECISBP2L SECTM1 SEL1L SELENOT SEMA3D SEMA3F SEMA5A SEMA7A SEMG1 SENP5 SENP8 SEPHS1 SERINC2 SERP1 SERTAD3 SESN1 SET SETD2 SF3A1 SF3B3 SFPQ SFT2D2 SFTPB SFXN1 SFXN4 SFXN5 SH2B3 SH3KBP1 SH3PXD2B SH3RF2 SHARPIN SHC2 SHCBP1 SHISA4 SHISA9 SHKBP1 SHPK SHROOM1 SHROOM2 SHROOM3 SIAH1 SIDT1 SIGLECL1 SIL1 SIM2 SIN3A SIPA1L3 SIRAL2 SIRT3 SKIL SKP1 SLA SLC12A7 SLC12A9 SLC13A3 SLC15A2 SLC16A12 SLC17A5 SLC17A8 SLC1A7 SLC22A14 SLC22A2 SLC22A23 SLC23A1 SLC25A16 SLC25A24 SLC25A29 SLC26A3 SLC26A7 SLC26A9 SLC2A4RG SLC2A8 SLC30A2 SLC34A1 SLC35C1 SLC35E1 SLC35F6 SLC35G6 SLC36A4 SLC37A3 SLC39A12 SLC39A9 SLC41A1 SLC44A1 SLC44A2 SLC45A3 SLC47A1 SLC4A7 SLC5A6 SLC6A13 SLC6A4 SLC71A2 SLC7A5 SLC7A8 SLC8A2 SLC9A3 SLC9B1 SLC9C1 SLCO1A2 SLCO1B3 SLFNL1 SLIT1 SLIT3 SLMAP SMAP2 SMARCC1 SMARCE1 SMCHD1 SMG1 SMG5 SMG6 SMG7 SMIM12 SMIM3 SMNDC1 SMOC1 SMS SMYD3 SNAP23 SNAP47 SND1 SNED1 SNRNP48 SNX10 SNX8 SNX9 SOCS6 SOD2 SORBS3 SORCS1 SORCS3 SORT1 SOS2 SOX10 SOX17 SPAG8 SPANXA1 SPANXA2 SPATA1 SPATA13 SPATA16 SPATA24 SPATA25 SPATA31C1 SPATA9 SPATC1 SPATS2 SPDYE2 SPECC1 SPEF2 SPESP1 SPG11 SPG21 SPHK1 SPICE1 SPIDR SPINDOC SPINK5 SPOCK1 SPPL3 SPRYD3 SPTBN1 SRBD1 SRC SRCAP SRD5A3 SREBF1 SRP54 SRPK2 SRRM1 SS18L1 SSBP2 SSBP3 SSC4D SSU72L4 SSU72L5 SSX2B ST3GAL1 ST3GAL5 ST3GAL6 ST6GAL1 ST6GALNAC2 ST6GALNAC6 ST8SIA4 STAG1 STAMBP STAP2 STARD6 STAT3 STAT6 STK10 STK24 STK3 STK33 STK4 STMND1 STOML1 STON1 STRC STRN3 STT3B STX17 STX1B STX5 STX8 STXBP1 STXBP5L SUCNR1 SULF1 SULT2A1 SULT2B1 SUMF2 SUMO3 SUN5 SUPT20H SV2C SVIP SVOPL SYCE2 SYCP2L SYCP3 SYN3 SYNC SYPL1 SYS1 SYTL5 TAB3 TAF1 TAF2 TAMALIN TANC2 TANGO6 TAPT1 TARBP1 TAS2R1 TAS2R4 TAS2R40 TAS2R42 TAX1BP3 TBC1D12 TBC1D15 TBC1D28 TBC1D2B TBC1D31 TBC1D3C TBC1D8 TBC1D9B TBCD TBL1X TBR1 TBX1 TBX21 TBX6 TCAP TCERG1 TCF25 TCF7 TCTN3 TDRD9 TEDDM1 TEKT2 TENT4A TENT5B TERF2 TERT TET1 TEX14 TEX35 TFAP4 TFEC TG TGDS TGM1 THBS3 THEM5 THOC2 THOC7 THSD4 THSD7A TICAM2 TIE1 TIFAB TIGAR TIMELESS TIMM13 TIMM9 TJP2 TLE2 TLE3 TLE4 TLK2 TLR9 TM9SF2 TMC5 TMED5 TMEM101 TMEM106B TMEM106C TMEM120B TMEM121 TMEM123 TMEM132A TMEM135 TMEM141 TMEM14B TMEM14C TMEM156 TMEM170B TMEM184B TMEM198 TMEM219 TMEM225B TMEM259 TMEM266 TMEM39B TMEM50B TMEM54 TMEM59 TMEM62 TMEM71 TMEM74 TMEM89 TMEM94 TMOD3 TNFAIP2 TNFRSF11B TNFRSF6B TNFSF12 TNFSF4 TNK2 TNKS TNNI3 TNRC18 TNS4 TOGARAM2 TOM1L2 TOMM7 TOP2A TOP3A TOR3A TP53BP1 TP63 TPCN1 TPI1 TPP2 TPPP TPRG1 TPSB2 TPSD1 TRAF1 TRAF2 TRAP1 TRAPPC10 TRAPPC11 TRAPPC6B TRAPPC9 TRIM10 TRIM28 TRIM37 TRIM38 TRIM43B TRIM66 TRIM69 TRIM8 TRIO TRIP6 TRIQK TRMT44 TRMT61B TRPA1 TRPC4AP TRPC7 TRPM1 TRPM3 TRPM7 TRPV2 TRPV6 TRUB2 TSC1 TSC2 TSC22D1 TSHB TSHR TSLIG1 TSLIG3A TSLIG3C TSNAX TSPO TSR1 TSSK1B TTC16 TTC17 TTC27 TTC28 TTC38 TTC39A TTLL11 TTLL5 TTLL7 TUBA1A TUBA4A TUBB2B TUBB4A TUBGCP4 TUBGCP5 TULP2 TWIST2 TXNDC5 TXNL4A TXNRD1 TYK2 TYW1B U2AF1 UBA5 UBAC2 UBALD1 UBALD2 UBAP1L UBAP2 UBE2D4 UBE2L3 UBE2O UBE2Z UBE3B UBE3D UBR1 UBR2 UBR3 UBR4 UBR5 UBXN2A UBXN2B UEVLD UFC1 UGGT2 UHRF2 UNC13A UNC13D UQCC1 UQCR11 USP17L11 USP17L17 USP17L21 USP17L25 USP17L27 USP17L30 USP22 USP25 USP32 USP34 USP42 USP43 USP45 USP6NL USP7 USP8 UST UTP25 UTRN UTS2B UVRAG UXS1 VAMP5 VAMP8 VANGL1 VAPB VAV1 VAV3 VCP VDAC1 VEZT VGLL1 VIPR1 VIPR2 VMP1 VN1R5 VOPP1 VPS13A VPS13B VPS13D VPS26A VPS26C VPS39 VPS41 VPS45 VPS50 VPS53 VPS8 VRK2 VSIG10 VWDE VXN WASHC2A WBP1L WDFY3 WDFY4 WDR12 WDR13 WDR35 WDR41 WDR45B WDR47 WDR53 WDR64 WDR72 WDR75 WDR86 WFDC3 WFDC5 WIPI1 WNK1 WNK2 WNT4 WNT5A WSCD2 WWC1 WWC2 WWP1 WWTR1 XPA XPO5 XPO6 XRCC2 XRRA1 YBX3 YEATS2 YES1 YIF1A YIF1B YIPF2 YJU2B YPEL2 YTHDC2 YTHDF2 YWHAB YWHAE ZAN ZBTB14 ZBTB20 ZBTB24 ZBTB4 ZBTB45 ZBTB47 ZBTB49 ZBTB7B ZBTB9 ZC3H18 ZC3H4 ZC3HAV1L ZCCHC8 ZDHHC20 ZER1 ZFAND2B ZFAT ZFC3H1 ZFP36L2 ZFP37 ZFPM2 ZFTA ZFTRAF1 ZFYVE9 ZHX1 ZHX3 ZIK1 ZKSCAN2 ZMAT3 ZMYND8 ZNF106 ZNF16 ZNF19 ZNF215 ZNF217 ZNF219 ZNF263 ZNF30 ZNF394 ZNF439 ZNF45 ZNF487 ZNF491 ZNF510 ZNF512B ZNF536 ZNF541 ZNF558 ZNF572 ZNF577 ZNF611 ZNF613 ZNF627 ZNF629 ZNF638 ZNF644 ZNF668 ZNF689 ZNF692 ZNF695 ZNF707 ZNF76 ZNF780B ZNF800 ZNF875 ZNG1A ZNG1F ZNRF3 ZSCAN31 ZSCAN32 ZYG11B ZZZ3
